Paper: PMC11929800 (part 4 of 5)
Gene lists read by software from the paper's tables and supplementary files (Rummagene). Names were converted to human gene symbols, whatever the organism studied; row order is not kept.

Column: 41467_2025_58159_MOESM20_ESM.xlsx-Sheet1-Unnamed_1
Genes (1671): A3GALT2, A4GNT, ABCA8, ABCC3, ABCG1, ABCG2, ABHD10, ABI1, ACAD9, ACADL, ACAN, ACE, ACOT11, ACP4, ACSL1, ACSL3, ACTG2, ACTL9, ACVR1, ADA, ADA2, ADAD1, ADAM23, ADAM33, ADAMTS12, ADAMTS14, ADAMTS17, ADAMTS2, ADAMTS20, ADAMTS6, ADAMTS7, ADARB1, ADARB2, ADCY4, ADCY7, ADCY8, ADCY9, ADD1, ADD2, ADGRA1, ADGRA2, ADGRB1, ADGRB3, ADGRD1, ADGRF3, ADGRG6, ADGRL3, ADNP, ADNP2, ADORA3, ADPRHL1, ADRB1, AFG2A, AGAP1, AGAP3, AGAP5, AGBL3, AGFG1, AGPAT4, AGTPBP1, AHCTF1, AHNAK2, AHRR, AHSP, AIRE, AJM1, AKAP13, AKAP6, AKAP7, AKNA, ALCAM, ALDH1B1, ALDH3A1, ALG10, AMPD3, ANAPC10, ANGPTL2, ANGPTL5, ANGPTL6, ANK1, ANKFN1, ANKRD11, ANKRD13D, ANKRD26, ANKRD30BL, ANKRD45, ANKRD46, ANKRD60, ANKRD9, ANKS1B, ANO4, ANO8, ANXA1, AP1M1, AP2A1, AP3B1, AP3D1, APBA1, APBB2, APC, APELA, APOBEC1, AQP12A, AQP2, AQP3, ARHGAP12, ARHGAP20, ARHGAP21, ARHGAP22, ARHGAP32, ARHGAP39, ARHGEF17, ARID1B, ARID5A, ARL4AP5, ARL4C, ARMH3, ARRDC1, ARSK, ASB13, ASCC1, ASCL2, ASGR1, ASIC1, ASPG, ASS1, ASTN2, ASXL2, ATAD3A, ATF2, ATG10, ATP10A, ATP11A, ATP12A, ATP2A1, ATP2A3, ATP6V1E2, ATP9A, ATRNL1, ATXN1, AUTS2, AXIN2, B3GALT5, B3GNT3, B3GNT6, B3GNT7, B4GALNT4, B4GALT2, BABAM2, BAG3, BANK1, BANP, BBS1, BBX, BCAM, BCAS4, BCL11B, BECN2, BEGAIN, BHLHA9, BICC1, BID, BIK, BLOC1S6, BOK, BRD1, BRI3BP, BRSK2, BTBD16, BTBD17, BTBD2, BTG4, BTRC, C10orf62, C11orf58, C12orf60, C16orf95, C19orf12, C1QB, C1QTNF8, C1S, C1orf146, C1orf167, C2CD2L, C2CD4C, C8G, C8orf90, CA1, CA10, CA14, CA4, CA8, CAB39, CAB39L, CABLES1, CABP7, CACNA1A, CACNA1E, CACNA1S, CACNA2D3, CACNB2, CACNG4, CALCB, CALHM5, CALM2, CALR3, CAMK1, CAMK1D, CAMKMT, CAMTA1, CAPN9, CAPZB, CARHSP1, CARS2, CAST, CASZ1, CATSPERE, CBR4, CBX2, CBX3, CBY2, CC2D1A, CCDC110, CCDC12, CCDC42, CCDC47, CCDC50, CCDC61, CCDC88A, CCDC90B, CCNA1, CCNC, CCNE1, CCNG1, CCNG2, CCNJL, CCR7, CCSER1, CCSER2, CCZ1B, CD160, CD200, CD300E, CD300LG, CD3E, CD40, CD46, CD47, CD6, CD70, CD79A, CDC37, CDC40, CDC42EP1, CDH10, CDH11, CDH12, CDH13, CDH4, CDKL2, CDKL4, CDYL, CEACAM5, CELA2A, CELSR1, CELSR2, CEMIP, CENPA, CENPE, CENPK, CEP104, CEP112, CEP162, CEP192, CEP290, CEP295NL, CEP350, CEP57L1, CERCAM, CES4A, CFAP276, CFAP44, CFAP74, CFAP77, CFAP91, CFAP92, CFAP97, CFAP97D2, CGB5, CHD6, CHMP1A, CHMP5, CHN1, CHRM1, CHST11, CHST15, CHST3, CHSY1, CIBAR2, CITED4, CKAP4, CLASP2, CLASRP, CLDN12, CLDN23, CLDN24, CLEC16A, CLEC2L, CLINT1, CLIP2, CLK4, CLPSL2, CLSTN2, CMTM3, CNBD1, CNGA1, CNGB1, CNOT10, CNOT9, CNPY1, CNTN1, CNTNAP2, CNTRL, COL22A1, COL4A1, COL4A2, COL9A2, COL9A3, COMMD2, COQ6, COQ8A, COTL1, COX10, CPAMD8, CPEB2, CPLANE1, CPN1, CPNE7, CPNE9, CPSF1, CPSF4, CPT1A, CPT1B, CR1, CRAMP1, CRB2, CREB3L3, CRHBP, CRMP1, CRPPA, CRTC1, CRTC3, CSF1, CSF1R, CSNK1D, CSPP1, CSRP1, CTBP2, CTNNA2, CTNNA3, CTNND1, CTSZ, CUEDC1, CUX1, CYB561, CYRIB, DAB2IP, DAO, DCAF12, DCAF13, DCAF4L2, DCAKD, DCC, DCHS2, DCK, DCPS, DCTD, DDX10, DDX23, DDX60, DEFB112, DEPDC1B, DEXI, DFFB, DGKD, DGKZ, DHRS3, DHX29, DIAPH3, DLC1, DLG2, DLGAP1, DLX5, DMAC1, DMBT1, DMTN, DNAAF5, DNAH10, DNAH14, DNAH2, DNAH5, DNAH7, DNAH9, DNAJB6, DNAJC24, DNAJC5B, DNAL4, DNASE1L2, DNM2, DNMT3A, DOCK1, DOK2, DOT1L, DPH1, DPP6, DPYSL5, DRC11, DRD1, DRD5, DSG3, DUS1L, DUSP11, DUSP29, DUSP4, DYNLRB1, DYRK1A, E2F7, EARS2, EBF4, ECHDC3, EDAR, EDARADD, EDIL3, EFCAB5, EFNB3, EGFL7, EIF3B, EIF4E2, EIF4G3, EIF5A, EMC1, EMID1, EPB41, EPB42, EPHA6, EPHA8, EPPK1, ERBB4, ERG, ERICH1, ERICH2, ERICH6, ERMP1, ERRFI1, ESRRB, ESYT2, ETV5, EXD3, EXOC4, EXOC6B, EXOSC2, EYS, F13B, FADD, FAIM, FAM110B, FAM110C, FAM114A2, FAM131B, FAM135B, FAM169A, FAM170B, FAM171A1, FAM171B, FAM193A, FAM222A, FAM227B, FAM234A, FAM53A, FANCA, FANCC, FARS2, FBLIM1, FBLN1, FBLN2, FBLN7, FBN3, FBRSL1, FBXL17, FBXL20, FBXL22, FBXL7, FBXW5, FDXR, FERMT3, FEZ1, FGD4, FGF3, FGF5, FGFR2, FGFR3, FHDC1, FHIT, FHL2, FIG4, FIGN, FKRP, FLNB, FLRT1, FLT4, FLVCR2, FMN2, FMNL2, FN3KRP, FNDC1, FNDC10, FNDC11, FOS, FOXJ3, FOXK1, FOXL2NB, FOXN3, FOXN4, FRMD3, FSHR, FSIP2, FUOM, FUT3, FYB1, FZD2, FZD7, FZD9, G6PC1, GAB2, GABRA2, GABRA5, GABRB1, GAD1, GAL, GALNT1, GALNT13, GALNT2, GALNT6, GALNTL5, GALP, GAREM1, GAS2L1, GAS6, GAS7, GASK1A, GASK1B, GBGT1, GCC1, GCM2, GDF11, GDPD3, GFI1, GFOD2, GFRA1, GFRA2, GGA3, GGT5, GIT1, GJA10, GJC2, GK5, GLCE, GLDN, GLG1, GLI4, GLMN, GLRA1, GLRX3, GLT1D1, GLYAT, GMDS, GNA11, GNA12, GNAQ, GNB2, GNG7, GNS, GOLGA3, GOLGA4, GOPC, GPATCH2, GPC2, GPD2, GPHN, GPIHBP1, GPM6A, GPR12, GPR137B, GPR158, GPR15LG, GPR18, GPR180, GPR25, GPX4, GRAMD1A, GRB10, GREP1, GRID2, GRIK4, GRIK5, GRK4, GRK5, GRK7, GRM5, GRWD1, GRXCR1, GSAP, GSDMA, GSG1L, GSG1L2, GSK3A, GSK3B, GSTP1, GTF2H1, GTF2H5, GTF3C1, GUCY1A2, GUCY2D, GYS1, HAGH, HAPLN4, HAPSTR1, HAX1, HCLS1, HCN2, HCRTR2, HDAC7, HDLBP, HECTD3, HECW2, HELLS, HELZ, HEMGN, HERC1, HEXD, HGF, HGSNAT, HHIPL1, HHLA1, HIKESHI, HIPK2, HMCN1, HMGCS1, HNMT, HOMEZ, HOPX, HPSE2, HRH3, HS3ST2, HS3ST3A1, HS6ST1, HS6ST3, HSF1, HSPA12B, HTD2, IAH1, IBTK, ICA1L, IDH3A, IFITM10, IFITM5, IFT140, IFT80, IGDCC4, IGF1R, IGFBP4, IKZF2, IL10, IL12RB2, IL17REL, IL20RB, ILDR1, ILDR2, IMPA2, IMPDH2, ING2, ING3, INHBB, INO80, INPP5D, INPP5K, INPPL1, INSR, INSYN2B, INTS15, INTS6, IQCJ-SCHIP1, IQSEC1, IRAK2, IRF2, ISG15, ISL2, ISOC2, IST1, ITGA2B, ITGAV, ITGBL1, ITPKB, ITPKC, ITSN1, JAZF1, JDP2, JPH3, JPT1, KANK1, KATNIP, KAZN, KCNA4, KCNA7, KCNAB1, KCNF1, KCNG2, KCNH1, KCNH2, KCNH3, KCNH5, KCNH7, KCNIP1, KCNJ11, KCNJ3, KCNMB2, KCNT1, KCTD15, KCTD6, KCTD7, KCTD8, KDM2B, KDM4B, KHDC1L, KHDRBS2, KIAA0040, KIAA0232, KIAA0319L, KIAA0825, KIAA1217, KIAA1671, KICS2, KIF12, KIF13B, KIF14, KIF17, KIF1A, KIF7, KIRREL3, KLF12, KLHL36, KLHL8, KMT2C, KNDC1, KRT8, KRTAP10-1, KSR1, KSR2, LAMC1, LAPTM5, LARGE1, LARGE2, LASP1, LATS2, LCORL, LEFTY1, LETM1, LGALS3BP, LHFPL2, LHFPL3, LHFPL7, LHX2, LIAT1, LIMK2, LINGO3, LITAFD, LLGL1, LMAN2L, LMBR1, LMF1, LMNA, LMO3, LMX1B, LNX2, LOXL2, LPIN1, LPIN3, LRCH3, LRIF1, LRIG1, LRP1B, LRP5, LRRC20, LRRC28, LRRC38, LRRC45, LRRC4C, LRRC63, LRRC7, LRRC75A, LRRIQ1, LRRK2, LRRTM3, LSM4, LTBR, LY6D, LY86, MAD1L1, MAFF, MAGEF1, MALRD1, MAN1C1, MAP2, MAP2K5, MAP3K10, MAP4K4, MAP7D1, MAPK14, MAPK8, MAPK8IP2, MAPRE1, MARCHF2, MARCHF3, MARCKSL1, MBD3, MBIP, MCCC1, MCF2L, MCM2, MCM5, MCRIP1, MDGA1, MDH2, MECOM, MED25, MEGF8, MEI1, MEIKIN, MEIS1, MELTF, MEOX2, METTL21C, METTL22, METTL2A, MFSD1, MGAT4C, MGAT4D, MIGA2, MIOX, MISO1, MLEC, MLST8, MLYCD, MMP13, MMP16, MMP21, MN1, MOV10, MOV10L1, MOXD1, MPL, MRGPRF, MROH1, MRPL1, MRPL11, MRPL28, MRPL40, MRPS18A, MRPS9, MRTFB, MS4A3, MS4A4A, MS4A4E, MSANTD3, MSI1, MSI2, MSRA, MSTN, MT4, MTERF4, MTIF2, MTPAP, MTRES1, MTREX, MTSS1, MUC5B, MVB12B, MVK, MVP, MXD1, MXRA7, MXRA8, MYBPC1, MYBPC3, MYH13, MYH9, MYL12BP2, MYL4, MYO15A, MYO18A, MYO18B, MYO1C, MYO9B, MYOZ1, MYRF, MYRIP, MYSM1, MYT1L, MZB1, NAA30, NACC2, NAMPT, NARS2, NAT10, NBAS, NBEA, NBL1, NCAM2, NCAPH, NCBP3, NCK2, NCKIPSD, NCLN, NDRG3, NDRG4, NDUFAF2, NEBL, NECAB2, NECTIN4, NEDD9, NEGR1, NEK11, NFAM1, NFAT5, NFATC2, NFATC3, NFIL3, NFXL1, NHLRC1, NIBAN3, NICOL1, NIFK, NIPAL3, NIPBL, NIPSNAP3A, NKX2-3, NKX2-4, NKX6-3, NLGN1, NLRC5, NLRP4, NMT1, NOL8, NOL9, NOSIP, NOVA1, NPAS2, NPAS3, NPRL3, NPTX2, NR2E3, NRBP2, NRDE2, NRXN3, NSD1, NSD2, NSUN3, NSUN4, NSUN7, NTAQ1, NTM, NUBPL, NUDCD3, NUDT14, NUFIP2, NUP210, NUP210L, NWD2, NXN, OAF, ODF4, OGDH, OGFOD3, OLFML2A, OLFML2B, OLR1, ONECUT3, OPCML, OPLAH, OPRD1, OPRM1, OR10AD1, OR2V2, OR7D2, ORAI2, ORC5, OSBPL2, OSBPL8, OSM, OSTF1, OSTM1, OTULIN, OVCH1, OVOL1, P2RX7, P2RY2, P4HB, PABPC1, PACRG, PADI2, PADI4, PAG1, PAK4, PALS2, PANX2, PAPLN, PARD3, PARD6G, PARL, PARP1, PARP12, PAX8, PBX3, PC, PCBP3, PCDH9, PCID2, PCLO, PCNX1, PCSK6, PCTP, PDE10A, PDE1C, PDE3B, PDE4B, PDE4D, PDE6G, PDGFRL, PDLIM3, PDLIM7, PDZD2, PDZRN4, PEX7, PFKFB3, PFKP, PHF14, PIEZO2, PIF1, PIGN, PIGV, PIK3R1, PIK3R5, PIP5K1A, PISD, PKD1L2, PLA2G4D, PLBD1, PLCB1, PLCB4, PLCG1, PLCG2, PLCH1, PLCH2, PLCL1, PLD1, PLD2, PLD5, PLEC, PLEKHA7, PLEKHH3, PLEKHN1, PLLP, PLPP4, PLSCR1, PLXDC1, PLXDC2, PLXNA4, PM20D2, PMEPA1, PMS1, PNMA2, PNMA8B, PNPLA3, PNPLA5, POGLUT1, POGLUT3, POLA2, POLR2F, POLR3B, POU1F1, POU2AF2, PPARD, PPARGC1B, PPIG, PPIH, PPIL1, PPL, PPM1J, PPM1L, PPOX, PPP1R12C, PPP1R14A, PPP1R14C, PPP2R2B, PPP2R2D, PPP2R3A, PPP2R5A, PPP3CA, PRAMEF20, PREP, PREX1, PRG2, PRIM2, PRKAG2, PRKAR1B, PRKCE, PRKCZ, PRKD1, PRKDC, PRKG1, PRKN, PRM3, PROX1, PROZ, PRR5, PRR5-ARHGAP8, PRRX1, PRSS56, PSCA, PSD3, PSD4, PSEN2, PSMD4, PSME3IP1, PTAFR, PTCH1, PTCH2, PTGER3, PTGES, PTGIS, PTH1R, PTK2B, PTN, PTPA, PTPN11, PTPN13, PTPN21, PTPN23, PTPRD, PTPRF, PTPRN, PTPRN2, PTPRS, PXMP2, PYCR1, PYGO1, R3HDML, RAB23, RAB35, RAB39A, RAB3GAP1, RABGAP1, RAC2, RAD50, RAD51B, RAD9A, RADIL, RALGPS1, RAMP1, RAN, RANBP1, RANBP9, RAP1GAP2, RAPGEF4, RAPGEF6, RAPH1, RARRES1, RASAL3, RASD2, RASGEF1C, RASGRP1, RASSF3, RBBP8NL, RBFOX1, RBM19, RBM44, RCAN1, RCAN2, RCOR1, RCOR2, RECK, RERGL, REX1BD, REXO5, RFLNA, RFNG, RFX1, RGL3, RGS7, RHBDF2, RHBDL3, RIMBP2, RIN3, RIOX1, RIPK2, RNASE13, RNASET2, RNF112, RNF113B, RNF115, RNF146, RNF213, ROBO1, ROBO2, ROCK2, ROPN1L, ROR2, RP1L1, RPAP2, RPL26, RPL38, RPL39L, RPS10, RPS24, RPTOR, RRM2, RRP1B, RSU1, RTN1, RTN4RL1, RTRAF, RUNX1T1, RUNX2, RXYLT1, RYBP, RYR1, RYR2, SACK1F, SAMD4A, SAMM50, SBK1, SBK3, SCAF8, SCAPER, SCARB1, SCGB2A1, SCN4A, SCNN1G, SDC3, SDE2, SDHC, SDK1, SDK2, SDR42E2, SEC31A, SEC61G, SECISBP2L, SECTM1, SEMA3A, SEMA3G, SEMA5B, SEMA6C, SEPTIN5, SEPTIN9, SERP1, SERPINB9, SERTAD2, SESN1, SETBP1, SETD1A, SETD2, SFMBT2, SGF29, SGMS2, SGSM1, SH2B2, SH2D3C, SH3BP4, SH3GL1, SH3GLB1, SH3PXD2B, SH3RF1, SHANK2, SHANK3, SHB, SHH, SHKBP1, SIGLEC15, SIKE1, SIM2, SIPA1L3, SIX4, SLA, SLC12A2, SLC13A5, SLC14A2, SLC15A5, SLC17A5, SLC17A9, SLC22A12, SLC22A13, SLC22A23, SLC24A2, SLC25A1, SLC25A10, SLC25A27, SLC25A37, SLC25A46, SLC25A47, SLC26A2, SLC26A6, SLC29A3, SLC2A5, SLC35E3, SLC35F3, SLC35F4, SLC38A2, SLC38A3, SLC39A11, SLC39A3, SLC41A2, SLC44A2, SLC49A3, SLC49A4, SLC52A3, SLC6A1, SLC6A13, SLC6A2, SLC6A5, SLC8B1, SLC9A3, SLCO3A1, SLCO6A1, SLIRP, SLIT2, SLMAP, SMAD3, SMARCA4, SMARCAD1, SMC3, SMCO4, SMIM20, SMIM28, SMIM33, SMIM45, SMNDC1, SMOC1, SMOC2, SNAI1, SNAP23, SNCG, SND1, SNN, SNRPB2, SNRPC, SNX14, SNX29, SNX8, SOCS6, SOD2, SOD3, SORCS1, SORCS2, SOX2, SOX5, SOX6, SOX7, SP9, SPACA9, SPAG7, SPAG9, SPATA12, SPATA13, SPECC1, SPECC1L, SPEF2, SPINT2, SPIRE2, SPMAP2, SPOCK3, SPPL2B, SPRY1, SPSB4, SPTBN4, SQSTM1, SRBD1, SRC, SREBF1, SRP19, SRPRB, SRRM3, SS18, SSBP3, SSR1, SSTR4, ST14, ST3GAL2, STAB1, STAC3, STAM2, STARD7, STAT5A, STK11, STK24, STK33, STK35, STK40, STOML3, STOX2, STPG2, STRAP, STRN, SUGCT, SULF1, SUMO3, SUPT5H, SUSD3, SYN3, SYNE1, SYNE3, SYNJ2, SYT1, SYT10, SYTL1, TACC2, TAF2, TAF6L, TAF8, TAFA2, TAFA5, TAGLN2, TASOR, TBC1D12, TBC1D16, TBC1D2, TBC1D22A, TBC1D24, TBC1D5, TBCD, TBX1, TCAIM, TCEA1, TCERG1, TCF12, TCF15, TCF3, TCF4, TCF7L2, TDP1, TEAD1, TEKT1, TENT2, TENT5A, TET3, TEX264, TEX44, TFAP2C, TFCP2L1, TFDP1, TGDS, TGM7, THAP12, THEM6, THRB, THSD1, THSD7A, THSD7B, TIAM1, TICAM1, TIGD4, TIMM10B, TIMM44, TLL1, TLR3, TLR5, TM2D2, TMCC2, TMEM108, TMEM132B, TMEM132C, TMEM143, TMEM14A, TMEM171, TMEM175, TMEM184B, TMEM185B, TMEM196, TMEM259, TMEM263, TMEM267, TMEM270, TMEM271, TMEM62, TMEM63A, TMEM71, TMEM74, TMPO, TMPPE, TMPRSS9, TMTC2, TMTC4, TMX2, TNFAIP3, TNFRSF10D, TNFRSF11A, TNFRSF19, TNFRSF1B, TNFRSF25, TNFSF11, TNFSF13B, TNIP1, TNRC18, TNRC6C, TOGARAM1, TOGARAM2, TOP1MT, TOX2, TP53RK, TPR, TPRG1, TPRN, TRABD2B, TRAF1, TRAM1L1, TRAPPC9, TRARG1, TRIM22, TRIM71, TRIO, TRMT10B, TRMT61B, TRPM2, TRPM4, TRPM5, TRPV1, TSG101, TSGA13, TSHZ3, TSKU, TSLP, TSNAXIP1, TSPAN12, TTC38, TTC7B, TTLL11, TTYH2, TULP1, TYK2, TYRO3, TYW1, TYW1B, TYW2, UBE2J2, UBE2QL1, UBE2U, UBIAD1, UBR3, UCK2, UGT8, ULK1, UNC13A, UNC13C, UNC5D, UNC93B1, UPK3A, URB2, UROC1, USP31, USP36, USP38, USP6NL, UTRN, VHL, VMA22, VPS13A, VPS13B, VPS13D, VPS37A, VPS45, VPS4A, VPS51, VPS54, VSX1, VTI1A, VWA1, VWF, WASF1, WASF2, WDPCP, WDR5, WDR72, WDR86, WDR88, WNT4, WNT7B, WRAP53, WRNIP1, WSCD1, WTIP, WWOX, XKR5, XKR6, XPO1, XPO4, XPO5, XPO6, XRN1, XXYLT1, XYLT1, YME1L1, YWHAB, ZAN, ZAR1, ZBED4, ZBTB17, ZBTB21, ZBTB43, ZBTB7C, ZC3H12A, ZC3H12C, ZC3H12D, ZC3H18, ZC3H4, ZC3H7B, ZC3HAV1L, ZCCHC14, ZDHHC1, ZDHHC14, ZFAND6, ZFHX3, ZFP69, ZFPM1, ZFPM2, ZFYVE28, ZHX2, ZMAT4, ZNF175, ZNF254, ZNF260, ZNF281, ZNF3, ZNF316, ZNF362, ZNF365, ZNF398, ZNF417, ZNF429, ZNF438, ZNF44, ZNF469, ZNF512B, ZNF516, ZNF527, ZNF536, ZNF541, ZNF557, ZNF638, ZNF644, ZNF670, ZNF691, ZNF722, ZNF76, ZNF768, ZNF787, ZNF814, ZNF831, ZNF835, ZNF853, ZNF883, ZNRF1, ZW10

Column: 41467_2025_58159_MOESM21_ESM.xlsx-Sheet1-Unnamed_5
Genes (76): ADAMTS14, ADCY9, AGAP1, AKNA, ANKRD30BL, AQP3, ASB13, AUTS2, BECN2, C10orf62, C16orf95, CELA2A, CEP112, CHST3, CLK4, CNGB1, CTBP2, CTNNA2, DFFB, DGKD, ECHDC3, FANCA, FBN3, FGFR2, FLNB, FOXN4, GALNT6, GFRA2, GK5, GNG7, GRK5, HIPK2, IRF2, KIAA1671, KIF17, LIAT1, LRIF1, MROH1, MSI2, MYO9B, NDRG4, NOSIP, NUP210, OGDH, OTULIN, PBX3, PDGFRL, PIEZO2, PLXDC1, PPARGC1B, PRKAG2, PTH1R, PTPN23, RAP1GAP2, RNF112, RNF113B, RNF213, RP1L1, RPTOR, RUNX1T1, SH3PXD2B, SLC22A23, SND1, SNX29, SPECC1, SPINT2, SUSD3, TCF7L2, TOGARAM2, WDR86, ZC3H12C, ZDHHC14, ZFYVE28, ZHX2, ZNF541, ZNF76

Column: 41467_2025_58159_MOESM24_ESM.xlsx-Sheet1-Unnamed_1
Genes (711): A3GALT2, ABCA2, ABCB9, ACAD9, ACE, ACTR3B, ADA2, ADAM12, ADAMTS2, ADAP1, ADAT3, ADGRA1, ADGRB1, ADGRL1, ADORA3, ADPRHL1, AFG2A, AGAP1, AGAP3, AHRR, AJM1, ALMS1, ALOX12B, AMPD3, ANK1, ANKRD11, ANKRD13B, ANKRD13D, ANKRD27, ANKRD30BL, ANKRD40, ANO8, AOPEP, AP1M1, AP2A1, AP3D1, APPL2, AQP2, ARAP2, ARHGAP12, ARHGAP39, ARHGAP44, ARHGEF18, ARHGEF37, ARHGEF7, ARID1B, ARID5A, ARRDC1, ASB13, ASCL2, ASGR1, ASS1, ATAD3A, ATF2, ATG4C, ATM, ATP11A, ATXN1, B3GALT5, B3GNT7, B4GALNT4, B4GALT2, BAHCC1, BAIAP2L2, BANP, BAZ2B, BCAM, BCAS4, BCL7A, BCR, BICRA, BRSK2, BTBD17, BTBD2, C12orf43, C16orf95, C19orf12, C2CD2L, C2CD4C, C2orf81, C8orf90, CA5A, CACNA1A, CACNG7, CAMK1D, CAMTA1, CAPZB, CARNS1, CARS2, CASZ1, CAVIN3, CC2D1A, CCDC12, CCDC124, CCDC57, CD160, CD6, CD82, CDC37, CDC42BPB, CDKN3, CDYL, CEP112, CEP192, CFAP44, CFAP46, CFAP74, CFAP97D2, CGB5, CHMP1A, CHPT1, CHRD, CHST12, CHST3, CHST8, CHSY1, CIROZ, CLASRP, CLIC6, CMIP, CNGB1, CNN1, CNTN3, COL26A1, COL4A1, COL4A2, COL9A2, COL9A3, COTL1, COX10, CPEB3, CPNE7, CPSF1, CPT1A, CRB1, CREB3L3, CREBBP, CRHBP, CRMP1, CRTC1, CRTC3, CRYL1, CSNK1D, CSNK1G2, CSRP1, CTBP2, CTSZ, CYB561, DCPS, DDX23, DDX54, DENND2B, DEPDC1B, DGKZ, DHX30, DHX37, DIDO1, DISC1, DLGAP1, DMTN, DNAJC5, DNAL4, DNASE1L2, DND1, DNMT1, DNMT3A, DOCK1, DOCK9, DOHH, DOT1L, DPF3, DPP6, DPYSL5, DST, DTNB, DUS1L, DUSP16, DYNLRB1, EIF3B, ELFN2, ELL, ELN, EML5, ENTPD6, EP400, EPHA8, ERICH1, ERN1, ESR1, ESYT2, EVI5L, EXD3, FAM110B, FAM234A, FAM53A, FANCA, FARP2, FARSA, FBLN1, FBLN2, FBRSL1, FGD4, FGD5, FGFR2, FGFR3, FLNB, FLRT1, FN3KRP, FOXK1, FOXK2, FOXN3, FSCN1, FSD1L, FUBP3, FUOM, FZR1, GAD1, GAK, GAL, GAL3ST2, GALNT2, GAN, GAS6, GAS7, GASK1B, GATAD2A, GCN1, GFOD2, GFRA2, GGT5, GIT1, GLI4, GLS, GLS2, GLT1D1, GMDS, GNA11, GNA12, GNG7, GNMT, GOLGA3, GPC2, GPX4, GRAMD1A, GRID2IP, GRIK5, GRWD1, GSG1L, GSG1L2, GSK3A, GSTP1, GUCY2D, GYS1, HAGH, HAPLN4, HCN2, HDAC4, HEXD, HGSNAT, HIPK2, HS2ST1, HS6ST1, HSD17B3, HSF1, IDUA, IFT140, IGDCC3, IGF1R, IGFBP4, IKBKB, IL17REL, ILF3, INO80, INPP5A, INPP5D, INPP5F, INTS15, IRAK2, IRF2, IRGM, ISOC2, ITGA2B, ITPKB, JAKMIP1, KANK1, KAT6B, KATNIP, KCNF1, KCNH2, KCNH3, KCNJ11, KCNN1, KCNT1, KDM4B, KIAA0232, KIAA0319L, KIAA0513, KIF13B, KIF17, KIF1A, KIF7, KIFC3, KIRREL3, KLHL26, KMT2C, KNDC1, KREMEN2, LAMC3, LANCL2, LATS2, LETM1, LHFPL2, LHX2, LIAT1, LIMS1, LINGO1, LLGL1, LMF1, LMNA, LNX2, LPIN1, LRP5, LRRC20, LRRC45, LRRC4B, LRRC63, LSM4, LTBR, LY6D, LZTS3, MACROD1, MAD1L1, MADD, MAEL, MAG, MAML1, MAN1C1, MAN2C1, MAP3K10, MAP7D1, MAPK8IP2, MAPK8IP3, MARCHF2, MARCHF3, MAST1, MAST2, MBD3, MCF2L, MCM2, MCRIP1, MCUR1, MDH2, MED25, MED27, MEGF8, MELTF, MICAL3, MIGA2, MINK1, MLST8, MMAB, MMRN1, MON1B, MORN1, MROH1, MRPL28, MRPL3, MSI1, MSI2, MTCL2, MTFR1, MUC5B, MVK, MVP, MXRA7, MXRA8, MYH14, MYH9, MYO1C, NBEA, NCAM2, NCKIPSD, NCLN, NDEL1, NDRG4, NECAB2, NEK11, NF1, NFATC2, NHLRC1, NICOL1, NKAIN1, NKX6-3, NLGN1, NMT1, NOSIP, NOTCH1, NPRL3, NPY, NR1D2, NRBP2, NSD1, NTNG2, NUDT14, NUP210, OAF, OAT, OGFOD3, OPLAH, OSBPL9, OSTM1, OVOL1, P4HB, PABPC4, PACRG, PACS2, PADI2, PAK4, PALS2, PANX2, PAOX, PAQR8, PARD6G, PC, PCBP3, PCID2, PCNX1, PCNX2, PCSK4, PCSK6, PDE10A, PDLIM7, PDZD2, PEAK1, PEX14, PFKFB4, PFKP, PGBD2, PHF3, PIEZO2, PIK3R5, PIP5K1C, PKD1L2, PKN3, PLCG2, PLCH2, PLCL1, PLEC, PLEKHG5, PLOD1, PLPPR2, PLXNA4, PMEPA1, PNMA8B, PNPLA5, PNPLA6, POLN, POLR2F, PPARD, PPP1R12C, PPP1R37, PPP2R2D, PPP4R1, PPP6R2, PRDM10, PRKAR1B, PRKCE, PRKCZ, PRKDC, PRKN, PRR5, PRSS56, PSEN2, PTCH2, PTGER3, PTH1R, PTPA, PTPN21, PTPN23, PTPN4, PTPRN, PTPRN2, PTPRS, PYCR1, PYY, QRFP, RAB40C, RABEP2, RAD51B, RAD52, RAD9A, RADIL, RALGPS2, RAMP1, RANBP1, RANBP9, RAP1GAP2, RAPGEF2, RASGEF1C, RBM33, RCC1L, RCOR1, RETREG1, REXO1, RFNG, RFX1, RGS3, RNF126, RNF130, RNF213, RNF216, ROR2, RP1L1, RPS6KA4, RPTOR, RTN1, RTN4RL1, SAMM50, SBK1, SECISBP2L, SECTM1, SEMA4D, SEMA5B, SEMA6C, SEPTIN5, SEPTIN9, SERTAD2, SETD1A, SETD2, SEZ6L2, SFMBT2, SH2B2, SH2D3C, SH3BP4, SH3GL1, SH3PXD2A, SH3PXD2B, SHANK3, SHH, SHKBP1, SIPA1L3, SLA, SLC25A10, SLC25A26, SLC25A4, SLC25A42, SLC2A7, SLC38A2, SLC39A11, SLC49A3, SLC71A2, SLC8B1, SLC9A3, SLMAP, SLX4IP, SMAD3, SMARCA4, SMARCAD1, SMCO4, SND1, SNRPA, SNX29, SNX8, SOD3, SOX13, SP4, SPACA9, SPAG7, SPAST, SPATA13, SPECC1, SPINT2, SPIRE2, SPMIP5, SPPL2B, SPTBN4, SQSTM1, SRC, SREBF1, SRP68, SSBP3, SSC5D, ST14, ST18, ST3GAL2, STAU2, STK11, STK40, STXBP4, SUGP1, SUMO3, SUPT5H, SYNE3, SYNJ2, TAB1, TAFA5, TANC1, TBC1D14, TBC1D20, TBC1D22A, TBC1D24, TBC1D5, TBCD, TBX1, TBXA2R, TCF3, TECR, TESMIN, TEX44, TFCP2L1, TIAM1, TICAM1, TIMM44, TLR5, TMCC2, TMEM120B, TMEM143, TMEM175, TMEM184B, TMEM259, TMEM53, TMTC2, TNFRSF25, TNFSF9, TNIP1, TNRC18, TNRC6C, TNS3, TOGARAM2, TOP1MT, TOX2, TPRG1, TPRN, TRAPPC10, TRAPPC9, TRIM62, TRIP12, TRPM2, TRPM4, TRPV2, TRRAP, TSC2, TSGA10, TTC28, TTYH3, TULP4, TXN2, TYW1, TYW1B, UBAC2, UBE2J2, ULK1, UNC93B1, UNK, UNKL, UROC1, USP31, USP36, USP42, VHL, VPS13B, VPS13D, VPS4A, VPS51, VTI1A, VWA1, VWA8, WASF1, WDPCP, WDR27, WDR37, WDR49, WDR5, WDR86, WIPI2, WNT7B, WRAP53, WWTR1, XXYLT1, ZBED4, ZBTB17, ZBTB20, ZBTB46, ZC3H12C, ZC3H18, ZC3H4, ZCCHC14, ZDHHC1, ZDHHC14, ZEB1, ZFHX3, ZFPM1, ZFR2, ZFYVE28, ZHX2, ZNF316, ZNF438, ZNF500, ZNF512B, ZNF516, ZNF574, ZNF618, ZNF638, ZNF689, ZNF704, ZNF787, ZNF831, ZNF835, ZSCAN18, ZSWIM4, ZSWIM5

Column: 41467_2025_58159_MOESM24_ESM.xlsx-Sheet1-Unnamed_2
Genes (713): A3GALT2, ABCA2, ABCB9, ACAD9, ACE, ACTR3B, ADA2, ADAM12, ADAMTS2, ADAP1, ADAT3, ADGRA1, ADGRB1, ADGRL1, ADORA3, ADPRHL1, AFG2A, AGAP1, AGAP3, AHRR, AJM1, ALMS1, ALOX12B, AMPD3, ANK1, ANKRD11, ANKRD13B, ANKRD13D, ANKRD27, ANKRD30BL, ANKRD40, ANO8, AOPEP, AP1M1, AP2A1, AP3D1, APPL2, AQP2, ARAP2, ARHGAP12, ARHGAP39, ARHGAP44, ARHGEF18, ARHGEF37, ARHGEF7, ARID1B, ARID5A, ARRDC1, ASB13, ASCL2, ASGR1, ASS1, ATAD3A, ATF2, ATG4C, ATM, ATP11A, ATXN1, B3GALT5, B3GNT7, B4GALNT4, B4GALT2, BAHCC1, BAIAP2L2, BANP, BAZ2B, BCAM, BCAS4, BCL7A, BCR, BICRA, BRSK2, BTBD17, BTBD2, C12orf43, C16orf95, C19orf12, C2CD2L, C2CD4C, C2orf81, C8orf90, CA5A, CACNA1A, CACNG7, CAMK1D, CAMTA1, CAPZB, CARNS1, CARS2, CASZ1, CAVIN3, CC2D1A, CCDC12, CCDC124, CCDC57, CD160, CD6, CD82, CDC37, CDC42BPB, CDKN3, CDYL, CEP112, CEP192, CFAP44, CFAP46, CFAP74, CFAP97D2, CGB5, CHMP1A, CHPT1, CHRD, CHST12, CHST3, CHST8, CHSY1, CIROZ, CLASRP, CLIC6, CMIP, CNGB1, CNN1, CNTN3, COL26A1, COL4A1, COL4A2, COL9A2, COL9A3, COTL1, COX10, CPEB3, CPNE7, CPSF1, CPT1A, CRB1, CREB3L3, CREBBP, CRHBP, CRMP1, CRTC1, CRTC3, CRYL1, CSNK1D, CSNK1G2, CSRP1, CTBP2, CTSZ, CYB561, DCPS, DDX23, DDX54, DENND2B, DEPDC1B, DGKZ, DHX30, DHX37, DIDO1, DISC1, DLGAP1, DMTN, DNAJC5, DNAL4, DNASE1L2, DND1, DNMT1, DNMT3A, DOCK1, DOCK9, DOHH, DOT1L, DPF3, DPP6, DPYSL5, DST, DTNB, DUS1L, DUSP16, DYNLRB1, EIF3B, ELFN2, ELL, ELN, EML5, ENTPD6, EP400, EPHA8, ERICH1, ERN1, ESR1, ESYT2, EVI5L, EXD3, FAM110B, FAM234A, FAM53A, FANCA, FARP2, FARSA, FBLIM1, FBLN1, FBLN2, FBRSL1, FGD4, FGD5, FGFR2, FGFR3, FLNB, FLRT1, FN3KRP, FOXK1, FOXK2, FOXN3, FSCN1, FSD1L, FUBP3, FUOM, FZR1, GAD1, GAK, GAL, GAL3ST2, GALNT2, GAN, GAS6, GAS7, GASK1B, GATAD2A, GCN1, GFOD2, GFRA2, GGT5, GIT1, GLI4, GLS, GLS2, GLT1D1, GMDS, GNA11, GNA12, GNG7, GNMT, GOLGA3, GPC2, GPX4, GRAMD1A, GRID2IP, GRIK5, GRWD1, GSG1L, GSG1L2, GSK3A, GSTP1, GUCY2D, GYS1, HAGH, HAPLN4, HCN2, HDAC4, HEXD, HGSNAT, HIPK2, HS2ST1, HS6ST1, HSD17B3, HSF1, IDUA, IFT140, IGDCC3, IGF1R, IGFBP4, IKBKB, IL17REL, ILF3, INO80, INPP5A, INPP5D, INPP5F, INTS15, IRAK2, IRF2, IRGM, ISOC2, ITGA2B, ITPKB, JAKMIP1, KANK1, KAT6B, KATNIP, KCNF1, KCNH2, KCNH3, KCNJ11, KCNN1, KCNT1, KDM4B, KIAA0232, KIAA0319L, KIAA0513, KIF13B, KIF17, KIF1A, KIF7, KIFC3, KIRREL3, KLHL26, KMT2C, KNDC1, KREMEN2, LAMC3, LANCL2, LATS2, LETM1, LHFPL2, LHX2, LIAT1, LIMS1, LINGO1, LLGL1, LMF1, LMNA, LNX2, LPIN1, LRP5, LRRC20, LRRC45, LRRC4B, LRRC63, LSM4, LTBR, LY6D, LZTS3, MACROD1, MAD1L1, MADD, MAEL, MAG, MAML1, MAN1C1, MAN2C1, MAP3K10, MAP7D1, MAPK8IP2, MAPK8IP3, MARCHF2, MARCHF3, MAST1, MAST2, MBD3, MCF2L, MCM2, MCRIP1, MCUR1, MDH2, MED25, MED27, MEGF8, MELTF, MICAL3, MIGA2, MINK1, MLST8, MMAB, MMRN1, MON1B, MORN1, MROH1, MRPL28, MRPL3, MSI1, MSI2, MTCL2, MTFR1, MUC5B, MVK, MVP, MXRA7, MXRA8, MYH14, MYH9, MYO1C, NBEA, NBL1, NCAM2, NCKIPSD, NCLN, NDEL1, NDRG4, NECAB2, NEK11, NF1, NFATC2, NHLRC1, NICOL1, NKAIN1, NKX6-3, NLGN1, NMT1, NOSIP, NOTCH1, NPRL3, NPY, NR1D2, NRBP2, NSD1, NTNG2, NUDT14, NUP210, OAF, OAT, OGFOD3, OPLAH, OSBPL9, OSTM1, OVOL1, P4HB, PABPC4, PACRG, PACS2, PADI2, PAK4, PALS2, PANX2, PAOX, PAQR8, PARD6G, PC, PCBP3, PCID2, PCNX1, PCNX2, PCSK4, PCSK6, PDE10A, PDLIM7, PDZD2, PEAK1, PEX14, PFKFB4, PFKP, PGBD2, PHF3, PIEZO2, PIK3R5, PIP5K1C, PKD1L2, PKN3, PLCG2, PLCH2, PLCL1, PLEC, PLEKHG5, PLOD1, PLPPR2, PLXNA4, PMEPA1, PNMA8B, PNPLA5, PNPLA6, POLN, POLR2F, PPARD, PPP1R12C, PPP1R37, PPP2R2D, PPP4R1, PPP6R2, PRDM10, PRKAR1B, PRKCE, PRKCZ, PRKDC, PRKN, PRR5, PRSS56, PSEN2, PTCH2, PTGER3, PTH1R, PTPA, PTPN21, PTPN23, PTPN4, PTPRN, PTPRN2, PTPRS, PYCR1, PYY, QRFP, RAB40C, RABEP2, RAD51B, RAD52, RAD9A, RADIL, RALGPS2, RAMP1, RANBP1, RANBP9, RAP1GAP2, RAPGEF2, RASGEF1C, RBM33, RCC1L, RCOR1, RETREG1, REXO1, RFNG, RFX1, RGS3, RNF126, RNF130, RNF213, RNF216, ROR2, RP1L1, RPS6KA4, RPTOR, RTN1, RTN4RL1, SAMM50, SBK1, SECISBP2L, SECTM1, SEMA4D, SEMA5B, SEMA6C, SEPTIN5, SEPTIN9, SERTAD2, SETD1A, SETD2, SEZ6L2, SFMBT2, SH2B2, SH2D3C, SH3BP4, SH3GL1, SH3PXD2A, SH3PXD2B, SHANK3, SHH, SHKBP1, SIPA1L3, SLA, SLC25A10, SLC25A26, SLC25A4, SLC25A42, SLC2A7, SLC38A2, SLC39A11, SLC49A3, SLC71A2, SLC8B1, SLC9A3, SLMAP, SLX4IP, SMAD3, SMARCA4, SMARCAD1, SMCO4, SND1, SNRPA, SNX29, SNX8, SOD3, SOX13, SP4, SPACA9, SPAG7, SPAST, SPATA13, SPECC1, SPINT2, SPIRE2, SPMIP5, SPPL2B, SPTBN4, SQSTM1, SRC, SREBF1, SRP68, SSBP3, SSC5D, ST14, ST18, ST3GAL2, STAU2, STK11, STK40, STXBP4, SUGP1, SUMO3, SUPT5H, SYNE3, SYNJ2, TAB1, TAFA5, TANC1, TBC1D14, TBC1D20, TBC1D22A, TBC1D24, TBC1D5, TBCD, TBX1, TBXA2R, TCF3, TECR, TESMIN, TEX44, TFCP2L1, TIAM1, TICAM1, TIMM44, TLR5, TMCC2, TMEM120B, TMEM143, TMEM175, TMEM184B, TMEM259, TMEM53, TMTC2, TNFRSF25, TNFSF9, TNIP1, TNRC18, TNRC6C, TNS3, TOGARAM2, TOP1MT, TOX2, TPRG1, TPRN, TRAPPC10, TRAPPC9, TRIM62, TRIP12, TRPM2, TRPM4, TRPV2, TRRAP, TSC2, TSGA10, TTC28, TTYH3, TULP4, TXN2, TYW1, TYW1B, UBAC2, UBE2J2, ULK1, UNC93B1, UNK, UNKL, UROC1, USP31, USP36, USP42, VHL, VPS13B, VPS13D, VPS4A, VPS51, VTI1A, VWA1, VWA8, WASF1, WDPCP, WDR27, WDR37, WDR49, WDR5, WDR86, WIPI2, WNT7B, WRAP53, WWTR1, XXYLT1, ZBED4, ZBTB17, ZBTB20, ZBTB46, ZC3H12C, ZC3H18, ZC3H4, ZCCHC14, ZDHHC1, ZDHHC14, ZEB1, ZFHX3, ZFPM1, ZFR2, ZFYVE28, ZHX2, ZNF316, ZNF438, ZNF500, ZNF512B, ZNF516, ZNF574, ZNF618, ZNF638, ZNF689, ZNF704, ZNF787, ZNF831, ZNF835, ZSCAN18, ZSWIM4, ZSWIM5

Column: 41467_2025_58159_MOESM25_ESM.xlsx-Sheet1-Unnamed_1
Genes (625): ABCA2, ABCB9, ACAD9, ACE, ACTR3B, ADAM12, ADAMTS2, ADAP1, ADAT3, ADGRA1, ADGRB1, ADGRL1, ADORA3, ADPRHL1, AFG2A, AGAP1, AGAP3, AHRR, AJM1, ALMS1, AMPD3, ANK1, ANKRD11, ANKRD13B, ANKRD13D, ANKRD27, ANKRD30BL, ANO8, AOPEP, AP1M1, AP2A1, AP3D1, APPL2, ARAP2, ARHGAP12, ARHGAP39, ARHGAP44, ARHGEF18, ARHGEF37, ARID1B, ARID5A, ARRDC1, ASB13, ASCL2, ASGR1, ASS1, ATAD3A, ATF2, ATG4C, ATM, ATP11A, ATXN1, B3GNT7, B4GALNT4, BAHCC1, BAIAP2L2, BANP, BAZ2B, BCAS4, BCL7A, BCR, BICRA, BRSK2, BTBD17, BTBD2, C12orf43, C16orf95, C2CD2L, C2CD4C, C2orf81, C8orf90, CACNA1A, CACNG7, CAMK1D, CAMTA1, CAPZB, CARNS1, CARS2, CASZ1, CAVIN3, CC2D1A, CCDC12, CCDC124, CCDC57, CD160, CD6, CD82, CDC37, CDC42BPB, CDKN3, CDYL, CEP112, CEP192, CFAP44, CFAP46, CFAP74, CHMP1A, CHPT1, CHRD, CHST12, CHST3, CHST8, CHSY1, CIROZ, CLASRP, CMIP, CNGB1, CNN1, CNTN3, COL26A1, COL4A2, COL9A2, COL9A3, COTL1, COX10, CPEB3, CPNE7, CPSF1, CPT1A, CRB1, CREB3L3, CREBBP, CRHBP, CRMP1, CRTC1, CRYL1, CSNK1D, CSNK1G2, CSRP1, CTBP2, DCPS, DDX23, DDX54, DENND2B, DEPDC1B, DGKZ, DHX30, DHX37, DISC1, DLGAP1, DMTN, DNAL4, DNASE1L2, DND1, DNMT1, DOCK1, DOCK9, DOHH, DOT1L, DPF3, DPP6, DST, DTNB, DUS1L, DUSP16, DYNLRB1, EIF3B, ELFN2, ELL, EML5, ENTPD6, EP400, EPHA8, ERICH1, ERN1, ESR1, ESYT2, EVI5L, EXD3, FAM110B, FAM53A, FANCA, FARSA, FBLN1, FBLN2, FBRSL1, FGD4, FGD5, FGFR2, FLNB, FN3KRP, FOXK1, FOXK2, FOXN3, FSCN1, FSD1L, FUBP3, FUOM, FZR1, GAD1, GAK, GAL, GAL3ST2, GALNT2, GAN, GAS6, GAS7, GASK1B, GATAD2A, GCN1, GFOD2, GFRA2, GGT5, GIT1, GLI4, GLS, GLS2, GLT1D1, GMDS, GNA11, GNA12, GNG7, GNMT, GPX4, GRAMD1A, GRID2IP, GRIK5, GSG1L, GSK3A, GSTP1, GYS1, HAGH, HAPLN4, HCN2, HDAC4, HEXD, HGSNAT, HIPK2, HS2ST1, HSD17B3, HSF1, IDUA, IFT140, IGDCC3, IGF1R, IGFBP4, IKBKB, IL17REL, ILF3, INO80, INPP5A, INPP5D, INPP5F, IRAK2, IRF2, IRGM, ISOC2, ITGA2B, ITPKB, JAKMIP1, KANK1, KATNIP, KCNF1, KCNH2, KCNH3, KCNJ11, KCNN1, KCNT1, KDM4B, KIAA0232, KIF13B, KIF17, KIFC3, KIRREL3, KLHL26, KMT2C, KNDC1, KREMEN2, LAMC3, LANCL2, LATS2, LETM1, LHFPL2, LIAT1, LMF1, LNX2, LPIN1, LRP5, LRRC20, LRRC45, LRRC4B, LRRC63, LSM4, LTBR, LY6D, LZTS3, MACROD1, MAD1L1, MAEL, MAG, MAML1, MAN1C1, MAN2C1, MAP3K10, MAP7D1, MAPK8IP2, MAPK8IP3, MARCHF2, MARCHF3, MAST1, MAST2, MBD3, MCF2L, MCM2, MCRIP1, MDH2, MED25, MED27, MEGF8, MELTF, MICAL3, MIGA2, MINK1, MLST8, MMRN1, MORN1, MROH1, MRPL28, MRPL3, MSI1, MSI2, MTCL2, MTFR1, MUC5B, MVK, MVP, MXRA8, MYH14, MYO1C, NBEA, NCAM2, NCKIPSD, NCLN, NDRG4, NECAB2, NEK11, NF1, NFATC2, NHLRC1, NICOL1, NKAIN1, NKX6-3, NLGN1, NMT1, NOSIP, NOTCH1, NPRL3, NPY, NR1D2, NRBP2, NSD1, NTNG2, NUDT14, NUP210, OAT, OGFOD3, OPLAH, OSBPL9, OSTM1, OVOL1, P4HB, PABPC4, PACS2, PADI2, PAK4, PALS2, PANX2, PAOX, PAQR8, PARD6G, PC, PCBP3, PCNX1, PCNX2, PCSK4, PCSK6, PDE10A, PDLIM7, PDZD2, PEAK1, PEX14, PFKFB4, PGBD2, PHF3, PIEZO2, PIK3R5, PIP5K1C, PKD1L2, PKN3, PLCG2, PLCH2, PLCL1, PLEC, PLOD1, PLPPR2, PLXNA4, PMEPA1, PNMA8B, PNPLA5, PNPLA6, POLN, POLR2F, PPARD, PPP1R12C, PPP2R2D, PPP4R1, PPP6R2, PRDM10, PRKAR1B, PRKCE, PRKCZ, PRKDC, PRKN, PRR5, PRSS56, PSEN2, PTCH2, PTH1R, PTPA, PTPN21, PTPN23, PTPN4, PTPRN, PTPRN2, PTPRS, PYY, RAB40C, RAD51B, RAD52, RAD9A, RADIL, RALGPS2, RANBP1, RANBP9, RAP1GAP2, RAPGEF2, RASGEF1C, RBM33, RCC1L, RETREG1, REXO1, RFNG, RFX1, RNF126, RNF130, RNF213, ROR2, RP1L1, RPS6KA4, RPTOR, RTN1, RTN4RL1, SAMM50, SBK1, SECISBP2L, SECTM1, SEMA4D, SEMA5B, SEMA6C, SEPTIN5, SEPTIN9, SERTAD2, SETD2, SFMBT2, SH2B2, SH2D3C, SH3BP4, SH3GL1, SH3PXD2A, SH3PXD2B, SHANK3, SHH, SHKBP1, SIPA1L3, SLA, SLC25A10, SLC25A26, SLC25A4, SLC25A42, SLC38A2, SLC39A11, SLC49A3, SLC71A2, SLC8B1, SLC9A3, SLMAP, SMAD3, SMARCA4, SMARCAD1, SMCO4, SND1, SNRPA, SNX29, SNX8, SOD3, SP4, SPACA9, SPAG7, SPAST, SPATA13, SPECC1, SPINT2, SPIRE2, SPPL2B, SPTBN4, SQSTM1, SRC, SREBF1, SRP68, SSBP3, SSC5D, ST18, STK11, STK40, STXBP4, SUGP1, SUMO3, SUPT5H, SYNE3, SYNJ2, TAB1, TAFA5, TANC1, TBC1D14, TBC1D20, TBC1D22A, TBC1D24, TBC1D5, TBCD, TBXA2R, TCF3, TECR, TESMIN, TFCP2L1, TIAM1, TICAM1, TIMM44, TLR5, TMCC2, TMEM120B, TMEM143, TMEM175, TMEM184B, TMEM259, TMEM53, TMTC2, TNFRSF25, TNFSF9, TNIP1, TNRC18, TNRC6C, TNS3, TOP1MT, TOX2, TPRG1, TRAPPC10, TRAPPC9, TRIM62, TRIP12, TRPM2, TRPM4, TRPV2, TRRAP, TSC2, TSGA10, TTC28, TTYH3, TULP4, TYW1, TYW1B, UBE2J2, ULK1, UNK, UNKL, UROC1, USP31, USP36, USP42, VHL, VPS13B, VPS13D, VPS51, VTI1A, VWA1, VWA8, WASF1, WDPCP, WDR27, WDR49, WDR86, WIPI2, WNT7B, WWTR1, XXYLT1, ZBED4, ZBTB17, ZBTB20, ZBTB46, ZC3H12C, ZC3H18, ZC3H4, ZCCHC14, ZDHHC1, ZDHHC14, ZEB1, ZFHX3, ZFPM1, ZFR2, ZFYVE28, ZHX2, ZNF316, ZNF438, ZNF500, ZNF512B, ZNF516, ZNF574, ZNF638, ZNF689, ZNF704, ZNF787, ZNF831, ZNF835, ZSCAN18, ZSWIM4, ZSWIM5
